Gene lists read by software from the paper's tables and supplementary files (Rummagene). Names were converted to human gene symbols, whatever the organism studied; row order is not kept.

Genes (59): ANGPTL4 APP BMP7 CADM1 CADM3 CDH2 CDH4 CLDN11 CNTN1 CNTN2 COL1A2 COL4A5 COL9A1 EFNA5 FGF2 FLRT2 FN1 GJA1 IGF1 JAM2 JAM3 LAMA2 LAMA4 LAMC1 LRFN5 LRRC4B LRRC4C MAG MPZL1 NCAM1 NEGR1 NRG1 NRG2 NRG3 NRXN1 NRXN2 NRXN3 NTN1 NTN4 PDGFC PECAM1 PPIA PSAP PTN PTPRM PTPRS SEMA4D SEMA6A SLIT1 SLIT2 SLITRK4 SLITRK5 TENM1 TENM2 TENM3 TENM4 TGM2 TNR UNC5A
Column: Table_1.xlsx-Table_S5_cellchat-pathways-Unnamed_3

Genes (68): ADGRG1 ADGRL1 ADGRL2 ADGRL3 ALK BSG CADM1 CADM3 CD74 CDH11 CDH2 CDH4 CLDN11 CLSTN1 CLSTN2 CLSTN3 CNTN2 DCC DSCAM EPB41L1 EPHA4 EPHA5 EPHA7 ERBB4 FGFR1 FGFR2 FGFR3 FLRT2 GJA1 GPR37 GPR37L1 IGF1R JAM2 JAM3 LRRTM3 LRRTM4 MAG MPZL1 NCAM1 NCAM2 NEGR1 NLGN1 NLGN3 NOTCH2 NRCAM NTNG1 NTRK2 NTRK3 PDGFRA PECAM1 PLXNA2 PLXNA4 PLXNB1 PTPRD PTPRF PTPRM PTPRS PTPRZ1 ROBO1 ROBO2 SDC3 SDC4 SORL1 SV2A SV2B UNC5A UNC5C UNC5D
Column: Table_1.xlsx-Table_S5_cellchat-pathways-Unnamed_4

Genes (30): APP CADM1 CDH2 CLDN11 CNTN1 CNTN2 COL4A1 COL6A1 COL9A2 COL9A3 FGF1 FN1 GJA1 JAM2 JAM3 LAMB2 LRRC4C MAG MPZL1 NCAM1 NRXN1 NRXN2 PDGFA PECAM1 PPIA PSAP PTN PTPRS SEMA4D TNR
Column: Table_1.xlsx-Table_S5_cellchat-pathways-Unnamed_16

Genes (35): BSG CADM1 CD44 CD74 CDH2 CLDN11 CLSTN1 CNTN2 DAG1 FGFR2 GJA1 GPR37 GPR37L1 JAM2 JAM3 MAG MPZL1 NCAM1 NCAM2 NLGN1 NLGN3 NOTCH1 NOTCH2 NRCAM NTRK3 NUCLEOLIN PDGFRA PECAM1 PLXNB1 PTPRF PTPRZ1 SDC3 SDC4 SORL1 TNFRSF21
Column: Table_1.xlsx-Table_S5_cellchat-pathways-Unnamed_17

Genes (275): ABAT ABHD2 ABI2 ABLIM1 ADARB2 ADGRB1 ADGRB3 ADGRL3 ADGRV1 ADIPOR2 AGAP1 AKAP12 AKAP6 ALCAM ALDH1L1 ANKS1B AP3S1 APBA2 APBB1IP APBB2 ARHGEF4 ARNT2 ASTN1 ATL1 ATP1A2 ATP8A1 C10orf90 CACNA1A CACNG4 CADM1 CADM2 CADPS CALM1 CAMK2B CAMSAP2 CD200 CDH2 CDK18 CELF4 CERCAM CHD7 CHGB CHL1 CHLSN CHRM3 CNTNAP4 COL6A1 COL9A1 CPVL CRB1 CREB5 CRMP1 CSF2RA CSRNP3 CTNNA2 CTNND2 CYRIA DAAM2 DCLK1 DCLK2 DDAH1 DGKG DLGAP1 DMD DNAJC6 DNER DNM3 DPP6 DTNA DYNC2H1 EDIL3 EGFR ELAVL4 ERBB4 ETS2 FAM107B FAM110B FAM124A FERMT1 FGF1 FGF12 FGF14 FMN2 FRMD4A FSD1 FYN GABRB3 GALNT13 GALNT18 GAP43 GDAP1 GNG4 GOLIM4 GOLM1 GPC1 GPM6B GRIA3 GRID2 GRIK3 HIPK2 ID3 IGFBP7 ITGB2 ITPR2 KCND3 KCNIP1 KCNJ10 KCNK1 KCNN3 LCP2 LDB3 LDLRAD3 LGI1 LIMCH1 LINGO1 LITAF LPAR1 LRP1B LRRC4B LRRC4C LRRTM3 LSAMP LUZP2 LY86 MAGI1 MAGI2 MAPK10 MAST4 MBP MEGF11 MEIS2 MFGE8 MLF2 MMP16 MOB3B MORF4L1 MSI2 MYH10 MYO10 MYO1D MYRF MYT1 NAV1 NAV2 NBL1 NCALD NCAM2 NDRG2 NDRG4 NFASC NFIA NFIB NKAIN2 NKAIN4 NLGN1 NLGN4X NOL4 NPAS3 NREP NRXN1 NSG1 NTM NTRK2 NTRK3 NUDT4 NXPH1 OLFM1 OPALIN P2RY12 PALLD PAPSS1 PBX1 PCDH7 PCDH9 PDE1A PDE1C PDE4DIP PDE8B PEX5L PHACTR1 PHGDH PHLDA1 PID1 PIEZO2 PITPNC1 PLCB1 PLEKHA5 PLEKHH1 PLLP PLPP4 PLPPR1 PLSCR4 PMP22 PPFIA2 PPFIBP1 PPP2R2B PRKAR1B PRKCA PRR5L PRUNE2 PSD3 PTPRB PTPRD PTPRG PTPRN2 QDPR RAMP1 RAPGEF5 RBM47 RDX RGMA RGS1 RNF130 ROBO1 ROBO2 RORA RTN1 SASH1 SCG5 SCN2A SDC3 SEMA5A SEMA6A SEZ6L SGK1 SH3D19 SH3GL3 SLC1A2 SLC1A3 SLC24A2 SLC38A1 SLC44A1 SLCO1A2 SLIT1 SMOC1 SMOX SNRPN SORBS1 SOX5 SOX6 SPAG16 SPARCL1 SPOCK1 SPOCK3 SPON1 ST18 ST6GALNAC6 ST8SIA1 SUN1 SYNE1 SYNJ2 SYT1 SYT17 TCF7L2 TF TGFB2 THSD7A TJP1 TMEM132B TMEM14A TNFRSF1B TNFRSF21 TNR TP53TG5 TRIM2 TRIM9 TUSC3 TXN VPS4A WSCD1 YWHAG ZBTB20 ZFHX4 ZNF462 ZNF536
Column: Table_1.xlsx-Table_S6_MT-Inter-Table_S6_Convergent_functional_genomic_CFG_ranking_for_276_MT-Inter_genes

Genes (93): ABAT ACOT7 ADAM28 ASPNAT ATCAY ATP5F1A ATP5F1B ATP5IF1 ATP5MC1 ATP5MC3 ATP5MJ ATP5MK BAD BBOX1 BNIP3 BOK BRINP3 BSG C1QBP CHCHD10 CIBAR1 CISD1 CLIC4 CLU COX6B1 COX7A2L COX7C COXFA4 CPT1C CYCS CYP27A1 DHFR DNM3 DYNLL1 EFHD1 ERBB4 ETNPPL FAM110B FKBP8 FYN GDAP1 GHITM GJA1 GLUD1 GPX1 GPX4 HARS1 HIF3A ISCA1 ISCU KLK6 MAOB MAPK10 MDH2 MGST1 MOAP1 MRPS21 MSRA MTCH1 MTUS1 NDFIP2 NDRG4 NDUFA5 NDUFS5 NEU4 OXCT1 PDK4 PGRMC1 PINK1 PKM PPP2R1A PPP2R2B PRKCA REEP1 RFK SACS SGK1 SLC25A18 SLC25A23 SLC25A3 SLC25A4 SLC25A6 SLC44A1 SNN SOD1 SOX4 STXBP1 TMEM14A TUSC3 UQCR10 UQCRB UQCRH VDAC3
Column: Table_1.xlsx-Table_S7_MT-Locate-Table_S7_Convergent_functional_genomic_CFG_ranking_for_94_MT-Locate_genes

Genes (18): ABAT ADAM28 BOK C1QBP COX6B1 CYCS EFHD1 ERBB4 KLK6 MAOB PRKCA SACS SGK1 SLC25A18 SLC44A1 SNN SOX4 UQCR10
Column: Table_1.xlsx-Table_S9_VIP-Unnamed_1

Genes (31): ADIPOR2 CD200 CDK18 CELF4 CHD7 CHLSN CREB5 DGKG ETS2 FAM107B FAM124A FGF1 GOLM1 GPC1 HIPK2 KCNJ10 LIMCH1 LPAR1 MOB3B NAV1 NFIB PDE4DIP PIEZO2 QDPR RBM47 RNF130 SASH1 SGK1 SLCO1A2 TCF7L2 WSCD1
Column: Table_1.xlsx-Table_S9_VIP-Unnamed_5

Genes (50): ABAT ASPNAT ATCAY ATP5IF1 ATP5MC3 ATP5MJ BNIP3 C1QBP CISD1 CLIC4 COX6B1 COX7A2L COX7C COXFA4 CYCS CYP27A1 DNM3 DYNLL1 EFHD1 ERBB4 ETNPPL FAM110B FKBP8 GDAP1 GHITM GLUD1 MAOB MAPK10 MSRA MTCH1 MTUS1 NDRG4 NDUFS5 NEU4 PDK4 PINK1 PKM PRKCA RFK SACS SEPTIN4 SLC25A18 SLC25A23 SLC25A3 SNN STXBP1 TMEM14A TUSC3 UQCRB VDAC3
Column: Table_1.xlsx-Table_S9_VIP-Unnamed_9

Genes (50): ABLIM1 ADARB2 ADIPOR2 AKAP6 ALCAM APBA2 ARNT2 ATP8A1 CADM1 CHGB COL6A1 DNM3 FAM107B FAM110B GABRB3 GALNT13 GOLM1 GPC1 HIPK2 IGFBP7 ITPR2 KCNJ10 LIMCH1 LITAF LRP1B LUZP2 MAST4 MYO10 NCAM2 NDRG2 NPAS3 NREP PALLD PLCB1 PRKCA PTPRB RTN1 SASH1 SH3GL3 SLCO1A2 SMOC1 SORBS1 SOX6 SPOCK1 ST8SIA1 SYNE1 TGFB2 TNR TXN VPS4A
Column: Table_1.xlsx-Table_S9_VIP-Unnamed_13

Genes (38): ABAT ASPNAT BBOX1 CHCHD10 CLIC4 COXFA4 CYCS DHFR DYNLL1 EFHD1 ERBB4 ETNPPL FAM110B FKBP8 GDAP1 GHITM GLUD1 GPX1 HIF3A ISCU MAPK10 MDH2 MOAP1 MTCH1 NDFIP2 NDUFS5 NEU4 PINK1 PKM PPP2R1A PPP2R2B RFK SLC25A18 SLC25A23 SLC25A6 SNN STXBP1 UQCRH
Column: Table_1.xlsx-Table_S9_VIP-Unnamed_17

Genes (48): ABLIM1 ADARB2 ARHGEF4 ATP8A1 CDH2 CHGB CREB5 DAAM2 DCLK1 DLGAP1 ERBB4 GABRB3 GALNT13 GAP43 GPC1 KCNN3 LCP2 LRP1B LUZP2 MAPK10 NDRG2 NRXN1 NTM NTRK2 P2RY12 PDE1A PDE8B PEX5L PLCB1 PLEKHH1 PPFIBP1 PTPRD RGMA RGS1 RNF130 ROBO1 RTN1 SCN2A SH3GL3 SLC1A2 SLC24A2 SLCO1A2 SMOC1 SNRPN SPON1 TGFB2 TNR ZBTB20
Column: Table_1.xlsx-Table_S9_VIP-Unnamed_21

Genes (24): ABAT ADIPOR2 C1QBP COX6B1 CREB5 CYCS EFHD1 ERBB4 FAM107B FAM110B GOLM1 GPC1 HIPK2 KCNJ10 LIMCH1 MAOB MAPK10 PRKCA RNF130 SACS SASH1 SLC25A18 SLCO1A2 SNN
Column: Table_1.xlsx-Table_S10_24-Table_S10_24_candidate_features_commonly_occurring_in_AD_and_GBM_models; Table_1.xlsx-Table_S11_cox-Table_S11_Cox_regression_analysis_of_24_candidate_features_in_four_independent_data_sets; Table_1.xlsx-Table_S11_cox-Unnamed_12; Table_1.xlsx-Table_S11_cox-Unnamed_18

Genes (20): ABAT ADIPOR2 C1QBP COX6B1 CREB5 CYCS EFHD1 FAM107B FAM110B GOLM1 GPC1 HIPK2 KCNJ10 MAOB MAPK10 PRKCA SACS SASH1 SLC25A18 SNN
Column: Table_1.xlsx-Table_S11_cox-Unnamed_6

Genes (1994): AACS AAMP ABCC4 ABCC5 ABCD2 ABHD6 ABI2 ABR ACADM ACAP3 ACAT1 ACAT2 ACBD6 ACLY ACO2 ACOT13 ACOT8 ACP6 ACSL3 ACSS1 ACTG1 ACTN1 ACTN2 ACTR10 ADAMTS10 ADAMTS17 ADAMTSL3 ADCY6 ADCY8 ADGRA3 ADGRB3 ADGRL3 ADGRV1 ADH5 ADIPOR2 AGBL4 AGBL5 AGGF1 AK3 AK4 AKAP12 AKAP6 AKR1B1 AKR1E2 ALCAM ALDH1L2 ALDH2 ALDH6A1 ALDH7A1 ALDOA ALG5 ALKBH3 AMMECR1 AMN1 AMZ1 ANAPC11 ANAPC15 ANGPT2 ANGPTL1 ANK2 ANKFN1 ANKH ANKRD28 ANKRD37 ANKRD54 ANKRD6 ANKS1B ANKUB1 ANTXR1 ANXA11 ANXA7 AP1M1 AP1S1 AP1S2 AP3S1 AP4M1 APC APMAP APOE APOL2 APOO AQP4 ARF1 ARF4 ARF5 ARFRP1 ARGLU1 ARHGAP10 ARHGAP18 ARHGAP24 ARHGAP32 ARHGAP35 ARHGAP6 ARHGDIA ARHGEF10 ARHGEF12 ARHGEF28 ARHGEF3 ARHGEF4 ARIH1 ARL1 ARL2BP ARL3 ARL5A ARL6IP5 ARLN ARMH1 ARNT2 ARPC5 ARPC5L ARPP21 ART3 ARV1 ASAP2 ASCC3 ASPHD1 ASRGL1 ASTN1 ASTN2 ATAD5 ATF6B ATG12 ATL2 ATP13A3 ATP13A4 ATP1A2 ATP1B2 ATP2C1 ATP5F1A ATP5F1B ATP5F1D ATP5F1E ATP5IF1 ATP5MC2 ATP5MC3 ATP5MG ATP5MJ ATP5PB ATP5PD ATP5PF ATP6AP2 ATP6V0B ATP6V0E1 ATP6V0E2 ATP6V1D ATP6V1F ATP6V1G1 ATP8A1 ATP9A ATRAID ATXN10 ATXN2 AURKAIP1 AUTS2 AXIN1 AZIN1 B2M B3GALNT1 B3GALNT2 B3GAT2 B4GAT1 BAALC BACE1 BAIAP2 BAIAP2L1 BAIAP3 BANF1 BBIP1 BBLN BBS2 BCAN BCAP31 BCAS3 BCL2 BCL2L14 BCL6 BEX2 BEX3 BEX4 BICD1 BID BLVRB BMI1 BMPER BMPR1A BMPR2 BOD1L1 BPTF BRD10 BRINP1 BRINP2 BRINP3 BRK1 BROX BSG BTF3 BTG1 BUD23 C10orf90 C11orf58 C19orf25 C1QBP C1S C2CD5 C2orf69 C2orf72 C2orf80 C5orf22 C6orf89 C8orf34 CA1 CA13 CAAP1 CABLES1 CACNA2D3 CACNB2 CACNG8 CACYBP CADM1 CADM2 CADPS CALCRL CALD1 CALM1 CALM3 CALN1 CALR CAMK1D CAMK2G CAMK4 CAMLG CAPN1 CAPZA2 CARF CARMIL1 CARNMT1 CASK CAST CBLB CBX3 CCDC125 CCDC14 CCDC148 CCDC175 CCDC34 CCDC85A CCDC85B CCDC90B CCNC CCNDBP1 CCNF CCNG1 CCNH CCNI CCNL1 CCPG1 CCS CCSER1 CCT3 CCT4 CCT8 CD47 CD59 CD63 CD9 CDC123 CDC27 CDC37L1 CDC42BPA CDH20 CDH3 CDH7 CDK17 CDK2AP2 CELF1 CELF2 CEP126 CEP350 CEP68 CEP78 CEP85L CERK CERS6 CFAP221 CFAP54 CFAP61 CFAP91 CFL1 CFTR CGREF1 CGRRF1 CHCHD10 CHCHD2 CHD7 CHD9 CHKA CHMP2A CHMP3 CHMP5 CHPT1 CHST11 CHST12 CHST15 CHUK CIAO2B CIBAR1 CIRBP CISD1 CKB CKMT1B CLASP2 CLCN3 CLCN6 CLIC4 CLIP4 CLN8 CLPTM1 CLTA CLU CLYBL CNBP CNIH1 CNKSR3 CNRIP1 CNTLN CNTN1 CNTNAP1 COA3 COBLL1 COL21A1 COL23A1 COL26A1 COL5A3 COMMD1 COMMD6 COMMD7 COMT COPB2 COPE COPS6 COPS8 COPS9 COQ8A COTL1 COX20 COX4I1 COX5A COX5B COX6C COX7A2 COX7A2L COX7B COX7C COXFA4 CPE CPEB1 CPEB3 CPNE4 CPNE9 CRB1 CRBN CRIP2 CRLF1 CRLF3 CRTC3 CRYAB CRYL1 CRYM CSGALNACT1 CSNK1A1 CSRNP3 CSRP1 CST3 CSTB CTDSP2 CTIF CTNNA2 CTNND2 CTSA CTSB CTSF CTSL CUEDC2 CUTA CWC22 CWC25 CXADR CXXC4 CXXC5 CXorf38 CYB561D1 CYB5B CYB5R1 CYB5R3 CYB5R4 CYC1 CYCS CYFIP2 CYP7B1 DAAM1 DAAM2 DACT3 DAD1 DAGLA DAP3 DAPK1 DBI DCAKD DCBLD1 DCBLD2 DCDC1 DCHS2 DCLK1 DCLK2 DCTN6 DCXR DDAH1 DDIT4 DDOST DDRGK1 DDT DDX49 DDX5 DDX51 DDX55 DENND10 DENND1A DENND1B DENND4A DENND5A DENND5B DGCR2 DGKB DGKD DGKG DGKZ DHRS7 DHX29 DISC1 DKK3 DLC1 DLGAP1 DLGAP4 DMGDH DNAAF4 DNAAF9 DNAH14 DNAH6 DNAH7 DNAI4 DNAJA1 DNAJA3 DNAJC18 DNAJC19 DNAJC8 DNER DNM3 DNPH1 DNTTIP1 DOCK10 DOCK5 DPM2 DPP10 DPP6 DPYD DPYSL3 DRC2 DRG2 DSCAM DSCAML1 DSTN DTNBP1 DUOX1 DUSP1 DUSP22 DYNC1I2 DYNLL1 DYNLRB1 DYSF EAF2 ECH1 ECPAS EDC3 EEF1A1 EEF1B2 EEF2K EFNA3 EFTUD2 EGFR EGLN1 EGR1 EHMT1 EHMT2 EID1 EID2B EIF1 EIF1B EIF2AK2 EIF3H EIF3I EIF3K EIF3L EIF4A1 EIF4A2 ELAVL1 ELAVL2 ELL2 ELOB ELOC ELOVL4 ELOVL5 ELP5 EMC4 EMC6 EMC7 ENDOD1 ENHO ENO1 ENO4 ENOX1 ENPP4 ENPP5 ENSA ENTPD3 ENTREP2 ENY2 EPB41L2 EPB42 EPHA4 EPHA6 EPHB1 EPM2AIP1 EPS15 ERBB4 ERBIN ERCC3 ERG28 ERGIC3 ERH ERLEC1 ERO1B ERP29 ESRRG ETFA ETFB ETV5 ETV6 EXOC1 EXTL3 F8 FABP5 FADS1 FADS2 FAF1 FAHD2B FAM110B FAM120B FAM13A FAM13C FAM151B FAM171B FAM184A FAM185A FAM204A FAM227A FAM3A FANCL FAP FASTKD2 FAU FBF1 FBXL17 FBXL2 FBXL4 FBXO2 FBXO31 FBXO44 FDFT1 FDPS FGD4 FGD6 FGF9 FGFR2 FH FILIP1L FIS1 FKBP9 FLRT2 FMN2 FMNL2 FN1 FNBP1L FOXG1 FOXRED1 FRMD4A FRMD6 FRRS1L FRY FRYL FTH1 FTL FTO FUT9 FYRD1 GABARAPL2 GABBR1 GABPB1 GABRA2 GABRA3 GABRA6 GABRB1 GADD45GIP1 GALNT13 GALNT18 GALNT7 GAN GANAB GAPDH GARNL3 GATAD2B GCC2 GCSH GDI2 GET1 GFM1 GGPS1 GHITM GK GLB1 GLIS1 GLIS3 GLRX GLRX5 GLT8D1 GLUD1 GLUL GNAI3 GNAO1 GNAQ GNL3 GNPDA1 GOLGA7 GOLT1B GOPC GOT1 GPAA1 GPATCH2 GPATCH2L GPATCH8 GPBP1L1 GPC5 GPC6 GPD2 GPM6A GPR135 GPR158 GPR180 GPR22 GPRASP1 GPRIN3 GPSM2 GPX1 GPX4 GRAMD1B GRAMD1C GRAMD2B GRIA1 GRIA2 GRIA3 GRIA4 GRID1 GRID2 GRIK4 GRIN2A GRIN2D GRIN3A GRINA GRIP1 GRK3 GRM3 GRM7 GSE1 GSTM3 GSTP1 GTF2H3 GTF2H5 GTF3C6 GUCY1A1 GUCY1B1 GUK1 H2AZ1 H2AZ2 H3-3B H4C3 HACD3 HACL1 HACL2 HADHA HADHB HAT1 HAX1 HBS1L HDAC8 HDDC2 HDHD3 HEATR5B HECTD4 HECW1 HEPN1 HERPUD1 HIF1A HIF3A HINT1 HLA-A HLA-C HMGCLL1 HMGCS1 HMGN2 HMGN3 HNRNPA2B1 HNRNPC HNRNPDL HNRNPH1 HNRNPH3 HNRNPM HOMER2 HOOK2 HPS4 HPSE2 HRAS HS3ST4 HS3ST5 HS6ST3 HSBP1 HSCB HSD17B11 HSP90AA1 HSP90AB1 HSPA1A HSPA1B HSPA2 HSPA5 HSPA8 HSPB1 HSPB8 HSPH1 HTATIP2 HTRA1 HYDIN ICA1L ID2 IDH1 IDH2 IDH3A IDH3B IDI1 IFI6 IFIT1 IFIT3 IFNAR2 IFNGR2 IFT25 IFT27 IGFBP5 IGSF10 IMMP1L IMMP2L IMP3 INPP1 INPP4B INTS14 INTS6 INTU IPMK ISCU ITGA2 ITGA7 ITGA9 ITGB1 ITGB3BP ITM2B ITM2C ITSN1 JARID2 JDP2 JHY JPT1 JTB JUN JUNB KANSL1 KAT2B KAZN KBTBD6 KCND2 KCNIP1 KCNJ10 KCNJ3 KCNK12 KCNMA1 KCNMB4 KCNN2 KCNQ3 KCTD7 KCTD8 KDM1B KDM3A KDM5A KDM5B KDM6A KDSR KEAP1 KGD4 KHDC1 KIAA0319 KIAA0753 KIF21A KIF26B KIF2A KIF5A KIF5C KIF6 KIFBP KIFC3 KLF12 KLF6 KLHDC2 KLHDC3 KLHDC9 KLHL24 KLHL28 KLHL32 KNOP1 KPNA2 KPNA6 KRABD4 KRABD5 KREMEN1 KRT10 KSR2 KYAT1 L3MBTL4 LAGE3 LAMA2 LAMA4 LAMB1 LAMP1 LAMTOR1 LAMTOR2 LAMTOR3 LAMTOR4 LAMTOR5 LAPTM4A LASP1 LDHA LDHB LEO1 LGALS1 LGR4 LHFPL2 LIMCH1 LIPE LMBRD1 LMO3 LMTK1 LRFN2 LRFN5 LRGUK LRP1B LRP2BP LRP4 LRPAP1 LRRC3B LRRC49 LRRC4B LRRC4C LRRC7 LRRC9 LRRN1 LRRN3 LRRTM4 LSAMP LSM1 LSM10 LSM2 LSM3 LSM4 LSM5 LTN1 LYSMD2 LYST LZTFL1 M6PR MACF1 MACROD2 MAF1 MAGED2 MAGI1 MAGI2 MAK MAL MALSU1 MAMDC2 MAML3 MAN1A1 MAN1C1 MANBAL MAOB MAP1B MAP2 MAP2K1 MAP3K14 MAP7 MAP7D1 MAPK11 MAPRE3 MAPT MARCKS MARCKSL1 MAST1 MAST4 MAT2A MATN2 MAU2 MAX MBD2 MBOAT2 MCC MCCC2 MCFD2 MCMDC2 MDH2 MED10 MED13L MED17 MED21 MED31 MEGF10 MEIS1 MERTK MESD METTL3 METTL8 METTL9 MFF MFN1 MFN2 MGAT3 MGAT5 MGLL MGST1 MGST3 MICALL2 MICOS13 MID1IP1 MIEN1 MITD1 MKKS MKRN2 MLEC MLXIP MMD2 MOB1B MOB3B MOB4 MORF4L1 MORF4L2 MPC1 MPDU1 MPDZ MPG MPLKIP MPPED2 MRE11 MRFAP1 MRPL14 MRPL18 MRPL22 MRPL27 MRPL32 MRPL33 MRPL36 MRPL40 MRPL44 MRPS10 MRPS11 MRPS18A MRPS18B MRPS21 MRPS34 MRPS35 MRPS5 MRS2 MSI2 MSL1 MSMO1 MT2A MT3 MTCH1 MTDH MTMR4 MTMR9 MTRF1L MTRR MTURN MTX2 MXD1 MYL12B MYO10 MYO16 MYO18A MYO1E MYO5C MYO6 MYRIP MZF1 NAA20 NACA NALCN NALF1 NAMPT NAPEPLD NAV1 NAV2 NAXE NBEAL1 NBPF11 NBPF19 NCAPD3 NCKAP1 NCKAP5 NDEL1 NDFIP1 NDUFA1 NDUFA12 NDUFA2 NDUFA5 NDUFA6 NDUFAB1 NDUFAF4 NDUFAF8 NDUFB10 NDUFB11 NDUFB2 NDUFB3 NDUFB4 NDUFB5 NDUFB6 NDUFB7 NDUFB9 NDUFS3 NDUFS4 NDUFS8 NDUFV1 NDUFV2 NEBL NEFL NEK7 NENF NEO1 NFASC NFIB NFKBIA NFYB NHLRC2 NHLRC3 NHS NHSL1 NIPA2 NIPSNAP1 NIPSNAP2 NKAIN1 NKAIN3 NLGN1 NLGN4X NLRP1 NME3 NMT1 NNT NOL4 NOL7 NOL9 NOP10 NOP56 NPAS3 NPC1 NPM1 NR2C2 NRBP1 NRDC NRF1 NRG1 NRG3 NRXN1 NSG1 NSL1 NT5DC1 NTM NTN1 NTNG1 NTRK2 NUCB1 NUDCD2 NUDT2 NUMB NUP160 NUP210L NUP54 NYAP1 OAT OAZ2 OCIAD1 ODF2L OGFRL1 OGG1 OLA1 OLFM2 OLIG1 OMG OOEP OPHN1 OSBPL6 OSCP1 OSGIN2 OST4 OSTM1 OXSR1 P2RY14 P3H2 P4HTM PABPC1 PABPN1 PACS1 PAFAH1B1 PAFAH1B3 PAICS PAK3 PAM PAMR1 PANK2 PAPOLA PAPPA2 PAQR3 PAQR8 PARK7 PARL PARP8 PAXBP1 PBX1 PBX3 PCBD1 PCBP2 PCCB PCDH10 PCDH11Y PCDH17 PCDH9 PCED1B PCLO PCMTD1 PCSK1N PDCD6IP PDCD7 PDE12 PDE1A PDE3B PDE4D PDE5A PDE6B PDE7B PDGFC PDGFRB PDHA1 PDHB PDHX PDIA3 PDIA6 PDK4 PDP2 PDXDC1 PDZD4 PEBP1 PEX14 PFDN2 PFDN5 PFKFB2 PFKM PGAM1 PGAP1 PGLS PHAX PHB1 PHF21A PHLPP1 PHYHIPL PIGB PIGC PIGH PIGL PIGN PIGP PIGZ PIH1D1 PIK3C2A PIK3CB PIK3IP1 PIK3R1 PILRA PILRB PINK1 PIP4P1 PIP5K1B PIR PITPNA PITPNC1 PITPNM3 PJVK PKIA PKP4 PLCB1 PLCB4 PLCE1 PLCG1 PLCL1 PLCXD3 PLD5 PLEKHA5 PLEKHA6 PLEKHB1 PLEKHG1 PLEKHG3 PLPP3 PLS3 PLXDC2 PLXNA2 PLXNC1 PMEPA1 PMM1 PMP22 PMS1 PNKD PNN PNPLA2 PNPLA7 PNPT1 PNRC1 POLA1 POLDIP2 POLE2 POLR1C POLR2A POLR2B POLR2C POLR2E POLR2J POLR2K POLR2L POMP PON2 POU2F1 POU6F2 PPA1 PPARA PPAT PPDPF PPIB PPID PPIL4 PPM1B PPM1E PPM1G PPM1K PPP1R12B PPP1R1B PPP1R7 PPP2R2B PPP3CA PPP3CC PPP4C PPT1 PRCP PRDX1 PRDX3 PRDX5 PRDX6 PRELID1 PREX2 PRKCA PRKCSH PRKG1 PRKG2 PRKRIP1 PRMT2 PRPSAP1 PRR14L PRR16 PRR7 PRRX1 PRXL2A PSAP PSAT1 PSD3 PSMA1 PSMA5 PSMA7 PSMB1 PSMB3 PSMB5 PSMB6 PSMB7 PSMC1 PSMC2 PSMC6 PSMD7 PSMD8 PSME3 PTAR1 PTCH1 PTDSS1 PTGES2 PTGES3 PTK2 PTK2B PTMA PTN PTPRD PTPRG PTPRK PUF60 PUS7L PYURF QKI RAB11B RAB14 RAB18 RAB23 RAB26 RAB27A RAB27B RAB31 RAB3IP RAB5A RAB5IF RABAC1 RABGAP1 RABGAP1L RABL2A RABL2B RAC1 RALGPS1 RAMP1 RAN RANBP1 RAP1GAP2 RAPGEF3 RAPH1 RARRES1 RARS1 RARS2 RASD1 RASGEF1A RASGRF1 RBFOX2 RBM33 RBM4B RBM8A RBMS1 RBMS3 RBMX RBX1 RDH14 RDX REDIC1 REEP1 REEP5 REPS1 RERG RETREG1 REV3L RFC1 RFTN1 RFX4 RGCC RGMA RGPD8 RGS2 RGS7 RHBDL2 RHEB RHOB RHOBTB1 RHPN1 RIC1 RIC3 RIDA RIMS1 RIOK3 RIPK2 RMC1 RNF111 RNF128 RNF13 RNF145 RNF157 RNF19A RNF214 RNF24 RNF26 RNF7 RNH1 RNPS1 RO60 ROBO1 ROBO2 ROGDI RORA RORB RPGR RPL10 RPL10A RPL11 RPL12 RPL13 RPL13A RPL14 RPL15 RPL18 RPL19 RPL21 RPL23 RPL23A RPL24 RPL26L1 RPL27 RPL28 RPL29 RPL3 RPL30 RPL31 RPL32 RPL34 RPL35 RPL35A RPL36AL RPL37A RPL4 RPL41 RPL6 RPL7 RPL7A RPL7L1 RPL8 RPLP0 RPLP1 RPLP2 RPP30 RPS11 RPS12 RPS13 RPS14 RPS15 RPS16 RPS17 RPS19 RPS19BP1 RPS2 RPS20 RPS23 RPS24 RPS25 RPS27A RPS27L RPS28 RPS3 RPS3A RPS4X RPS5 RPS6 RPS6KA4 RPS6KA6 RPS7 RPS8 RPS9 RPSA RRAGA RRAGB RRAGC RSBN1 RSL1D1 RSL24D1 RSPH3 RTCA RTL8C RTN4 RTRAF RUFY3 RUVBL1 RYR3 S100A6 S100B SAC3D1 SANBR SAP18 SARAF SASH1 SAT1 SCAMP2 SCAND1 SCCPDH SCG3 SCG5 SCLT1 SCMH1 SCNM1 SCOC SCPEP1 SCRG1 SCRN2 SDCCAG8 SDF2 SDHC SEC11C SEC13 SEC22A SEC22B SEC23A SEC23B SEC61B SEC61G SEC62 SEL1L3 SELENOI SELENOK SELENOM SELENOP SELENOS SELENOT SELENOW SEMA5A SEMA6A SERF2 SERINC1 SERP1 SERPINB9 SERPINE2 SETD5 SETDB2 SF1 SF3A1 SF3B5 SF3B6 SFMBT2 SFT2D1 SFXN5 SGCB SGCD SGK1 SGPL1 SH3GL2 SH3RF1 SHFL SHISA4 SHROOM2 SHROOM3 SHTN1 SIK3 SIMC1 SIRT3 SIRT5 SKI SKIC8 SKP1 SLAIN2 SLC15A2 SLC16A1 SLC1A2 SLC1A3 SLC1A4 SLC20A2 SLC24A4 SLC25A21 SLC25A26 SLC25A29 SLC25A33 SLC25A4 SLC25A5 SLC25A6 SLC27A1 SLC33A1 SLC35D4 SLC35F1 SLC38A1 SLC38A9 SLC39A6 SLC3A2 SLC41A3 SLC47A1 SLC4A4 SLC6A1 SLC6A11 SLC7A1 SLC7A8 SLC8A3 SLC9A9 SLC9D1 SLCO1A2 SLCO3A1 SLITRK5 SMAD1 SMAD3 SMARCA2 SMARCC2 SMDT1 SMG6 SMIM29 SMOC1 SMURF2 SNAI3 SNAP47 SNAPC3 SNAPC4 SNAPIN SNCAIP SNCG SNED1 SNORC SNRK SNRNP25 SNRPA1 SNRPG SNRPN SNTG1 SNTG2 SNX17 SNX3 SOBP SOD1 SORBS1 SORBS2 SOX2 SOX5 SP3 SPAG1 SPARCL1 SPAST SPCS1 SPCS2 SPDYE1 SPDYE16 SPDYE2 SPDYE3 SPDYE5 SPECC1 SPHK2 SPIDR SPIRE2 SPON1 SPRED1 SPRED2 SPSB3 SQSTM1 SRGAP3 SRI SRP14 SRP72 SRP9 SRPRA SRSF10 SRSF2 SRSF5 SRSF7 SSR2 SSR3 SSX2IP ST6GAL1 ST6GALNAC3 ST6GALNAC6 ST7 ST8SIA1 STEEP1 STIM2 STMN1 STOML2 STRADB STRC STT3B STX10 STXBP5 STXBP5L STXBP6 SUGT1 SUMO1 SUPT4H1 SURF4 SVIL SVIP SWAP70 SYCP2L SYF2 SYN3 SYNE1 SYNM SYNPO2 SYT5 SYT9 SYTL2 SYVN1 TAB2 TACC2 TADA3 TAF15 TAF7 TALDO1 TANC1 TAOK3 TASP1 TBC1D22B TBC1D5 TBCB TBCC TBL1XR1 TCEAL1 TCEAL4 TCEAL5 TCEAL9 TCF4 TCF7L2 TCTA TECR TEFM TENM1 TENM2 TENM3 TENM4 TESC TEX264 TFR2 TFRC TGFB1 THAP4 TIGAR TIMM8B TIMP3 TIPIN TIPRL TJP2 TKT TM2D3 TM9SF2 TM9SF4 TMA7 TMBIM6 TMCO1 TMED10 TMED2 TMED3 TMED5 TMED9 TMEM106B TMEM108 TMEM11 TMEM117 TMEM126A TMEM126B TMEM132C TMEM135 TMEM147 TMEM14A TMEM14C TMEM168 TMEM170B TMEM179 TMEM179B TMEM184B TMEM208 TMEM222 TMEM223 TMEM33 TMEM35A TMEM50A TMEM59 TMEM59L TMEM9 TMEM9B TMOD1 TMOD2 TMSB10 TMSB4X TMT1A TMTC1 TMTC4 TMUB2 TNIK TNKS2 TNRC6B TNS3 TOM1L1 TOM1L2 TOMM34 TOMM40 TOMM7 TOP6BL TOX TPCN1 TPD52L1 TPI1 TPRG1L TPST1 TPT1 TRAK1 TRAPPC4 TRDMT1 TRIM13 TRIM27 TRIM9 TRMT10B TRMT10C TRMT11 TRMT44 TRMT9B TRPC4 TRPM3 TRPS1 TSC22D1 TSC22D4 TSG101 TSHZ2 TSN TSPAN3 TSPAN7 TSPAN9 TSPOAP1 TSR2 TTC1 TTC3 TTN TTYH1 TUBA1A TUBA1B TUBA4A TUBB TUBB2A TUBB2B TUBB4B TUBGCP2 TUFM TUT4 TXN TXN2 TXNDC12 TXNDC15 TXNDC9 TXNRD1 TXNRD2 TYW3 UBA52 UBAC1 UBASH3B UBB UBC UBE2E3 UBE2QL1 UBE2V2 UBE3A UBL7 UBXN1 UCHL1 UFC1 UFL1 UGCG UGGT1 UNC50 UNC5C UQCC2 UQCC3 UQCR10 UQCRB UQCRC2 UQCRFS1 UQCRH UQCRQ URM1 USE1 USP16 USP3 USP30 USP54 UTRN UXS1 VAPB VAT1L VAV3 VCAN VCF1 VCL VCP VCPKMT VDAC1 VDAC2 VDAC3 VMA22 VPS26B VPS29 VPS8 VSNL1 VTI1B WARS2 WASF1 WASF3 WDFY2 WDR1 WDR12 WDR17 WDR33 WDR44 WDR75 WIPF3 WNK2 WRN WSB1 WWTR1 XBP1 XPA XPO4 XYLT1 YAF2 YBX1 YIF1B YIPF3 YIPF5 YIPF6 YTHDF3 ZBBX ZBED11 ZBED8L ZBTB20 ZBTB41 ZBTB43 ZC3H15 ZCCHC17 ZCRB1 ZDHHC14 ZDHHC7 ZFAND5 ZFAT ZFHX4 ZFPM2 ZFTRAF1 ZFYVE21 ZGRF1 ZHX2 ZHX3 ZMAT1 ZMYM5 ZMYND8 ZNF124 ZNF135 ZNF146 ZNF213 ZNF226 ZNF260 ZNF283 ZNF3 ZNF30 ZNF302 ZNF354A ZNF420 ZNF438 ZNF461 ZNF462 ZNF518A ZNF519 ZNF540 ZNF565 ZNF568 ZNF667 ZNF7 ZNF704 ZNF717 ZNF76 ZNF780B ZNF81 ZNF827 ZNF83 ZNF830 ZNF846 ZNF98 ZNFX1 ZNRF1 ZNRF3 ZSCAN23 ZSCAN31 ZSWIM6 ZSWIM7
Column: Table_1.xlsx-Table_S17_AD-Ast-Table_S17_The_hdWGCNA_subnetwork_of_AD_Astrocytes; Table_1.xlsx-Table_S17_AD-Ast-Unnamed_1

Genes (40): ADGRB3 ADGRV1 ANK2 APOE CABLES1 CACNB2 CAMK2G CARMIL1 CKB CLU COL5A3 CPE CST3 DCLK1 DCLK2 DNAAF9 DPP10 FTH1 FTL HIF3A HPSE2 ITM2B ITM2C KAZN L3MBTL4 MACF1 MMD2 NRXN1 PITPNC1 PLEKHA5 RYR3 SLC1A2 SLC1A3 SLC38A1 SNED1 SORBS1 SOX5 TUBB2B VCAN ZNRF3
Column: Table_1.xlsx-Table_S17_AD-Ast-Unnamed_11

Paper: PMC11865232 (part 1 of 3)
